Gene lists read by software from the paper's tables and supplementary files (Rummagene). Names were converted to human gene symbols, whatever the organism studied; row order is not kept.

Genes (2088): A1BG AAMDC ABCA10 ABCA13 ABCA4 ABHD11 ABHD5 ABI3BP ABTB2 ACAA1 ACAA2 ACADM ACCS ACE ACLY ACO1 ACOT1 ACOT2 ACOX2 ACOX3 ACP5 ACP6 ACSF3 ACSL1 ACSL3 ACSM1 ACSS2 ACTR8 ACVR1 ADA2 ADAM15 ADAM28 ADAM32 ADAT1 ADCY5 ADGRE2 ADGRF1 ADH5 ADHFE1 ADI1 ADIPOR1 ADRA1B ADSL ADSS2 AFAP1 AFAP1L2 AFDN AFF1 AGA AGAP9 AGPS AGR2 AHI1 AIF1L AK3 AK4 AK5 AKAP13 AKAP19 AKAP3 AKAP6 AKR1A1 AKR1C1 AKR1C2 AKR1C3 AKR1C4 AKR1E2 ALDH16A1 ALDH18A1 ALDH1A1 ALDH1L1 ALDH3A2 ALDH4A1 ALDH5A1 ALDH6A1 ALDH7A1 ALDH9A1 ALOX15 ALOX5 ALPL AMIGO1 AMY2B ANAPC13 ANGPT1 ANK3 ANKRD27 ANKRD36B ANKRD40 ANKRD42 ANKRD50 ANKRD65 ANKRD9 ANO10 ANO3 ANO4 ANO5 ANPEP ANTXR2 ANXA1 ANXA11 ANXA3 ANXA5 ANXA6 AP1B1 AP1G1 AP2A1 AP2M1 AP2S1 AP3B2 AP3D1 AP3M1 AP3S2 AP4B1 APBB2 APIP APMAP APOBEC3C APOC1 APOC2 APOE APOL4 APPL2 APRT AQP3 ARAP2 ARC ARF3 ARFGAP3 ARG2 ARHGAP28 ARHGAP29 ARHGAP31 ARHGAP32 ARHGEF19 ARHGEF26 ARHGEF35 ARHGEF37 ARHGEF5 ARHGEF7 ARL15 ARL16 ARL17B ARL6IP5 ARMC9 ARPIN ARPP19 ARRDC4 ARSA AS3MT ASAH1 ASAH2B ASAP3 ASB1 ASCC2 ASCC3 ASL ASNSD1 ASRGL1 ATAD3C ATF4 ATG10 ATIC ATM ATP13A2 ATP13A3 ATP13A4 ATP1B2 ATP2B2 ATP2C2 ATP5IF1 ATP6V0A2 ATP6V0A4 ATP6V0E2 ATP6V1C1 ATP6V1D ATP6V1E1 ATPAF2 ATR ATXN3 AVEN AVIL AZIN1 B2M B3GNT3 B4GALT4 BACC1 BACH1 BACH2 BAG3 BAIAP3 BAK1 BATF3 BAZ2B BBOX1 BBS10 BBS2 BCKDHA BCL2L13 BCR BDH2 BDP1 BEND5 BEST3 BHLHA15 BHLHE40 BICDL2 BIN1 BIRC3 BKGD BLTP1 BLTP3A BOK BORCS7 BPNT1 BRD3 BRINP1 BRINP3 BRME1 BSCL2 BSPRY BST2 BTG3 BTN3A1 BTN3A2 C11orf52 C12orf42 C12orf75 C16orf89 C18orf63 C1QL3 C1QTNF6 C1RL C1orf115 C1orf50 C21orf91 C2CD5 C2orf15 C3 C4A C4B C4BPA C4BPB C4orf33 C9orf43 CAB39 CAB39L CABCOCO1 CABYR CACNA1B CACNB3 CACUL1 CADM1 CALCOCO2 CALD1 CALM1 CAMK2D CANX CAP1 CAPG CAPN1 CAPN2 CAPN8 CAPRIN1 CAPZB CARD8 CARNMT1 CASP7 CAST CAT CBLN3 CBR1 CBR3 CBR4 CBS CBX6 CCDC148 CCDC163 CCDC170 CCDC174 CCDC180 CCDC200 CCDC25 CCDC32 CCDC40 CCDC50 CCDC6 CCDC69 CCDC7 CCDC8 CCDC82 CCDC88B CCDC91 CCDC93 CCM2 CCNDBP1 CCSER1 CCT3 CCT6B CCT8 CCZ1 CCZ1B CD101 CD14 CD164 CD180 CD24 CD27 CD36 CD37 CD46 CD68 CD81 CDADC1 CDC42BPA CDC42EP3 CDC42EP4 CDC7 CDCP1 CDH4 CDK10 CDK11A CDK18 CDK2AP1 CDK5RAP2 CDK5RAP3 CDK7 CDYL CDYL2 CEACAM5 CEBPZOS CEL CELF2 CELSR2 CENPM CENPP CENPQ CENPU CEP112 CEP170B CEP192 CEP20 CEP350 CEP41 CEP57 CEP63 CEP85L CERCAM CFAP410 CFAP91 CFDP1 CFL2 CHAF1A CHCHD2 CHD7 CHI3L1 CHML CHMP2B CHMP3 CHMP4A CHMP4B CHMP4C CHP1 CHPT1 CHRDL2 CHST2 CHST3 CHST6 CHURC1 CIB1 CIDEA CISD1 CISD2 CKAP2 CKB CKMT1B CLBA1 CLDN1 CLDN23 CLDN3 CLHC1 CLIC4 CLIC6 CLOCK CLPSL1 CLPSL2 CLTCL1 CLU CMPK1 CMTM7 CMTR1 CMTR2 CNDP2 CNGA1 CNIH4 CNKSR1 CNNM4 CNOT1 CNTFR CNTNAP3B COA6 COG4 COG5 COL4A1 COL4A4 COL5A2 COL6A1 COMT COPG2 COPZ2 CORIN COX14 COX4I1 COX7A1 COX7A2L COXFA4 CPA5 CPB2 CPD CPM CPNE1 CPNE7 CPS1 CPSF1 CPSF2 CPVL CRABP1 CRAT CRCP CREBBP CREG1 CRISP2 CROCC CRYZ CSF1 CSTB CSTF2T CTC1 CTDSPL CTNNA1 CTNNAL1 CTNNB1 CTNND2 CTNS CTSB CTSC CTSH CTSS CTTN CUL1 CWF19L2 CXCL16 CXCL2 CXCL3 CYB5A CYB5B CYB5R2 CYB5R3 CYP24A1 CYP2J2 CYP4F11 CYP4V2 CYTH2 CYYR1 DAB2IP DACT1 DAG1 DAZAP2 DBI DBNDD1 DBNDD2 DCAF11 DCP1B DCPH1 DCSTAMP DCTN5 DDRGK1 DDT DDX1 DDX11 DDX55 DDX60L DEF6 DEFB1 DEMA1 DENND10 DENND1B DENND2A DENND3 DGAT2 DHFR DHFR2 DHRS1 DHRS11 DHRS4 DHRS9 DHX8 DIAPH3 DIP2B DIS3L DKKL1 DLG1 DLG5 DMTN DMXL2 DNAAF9 DNAH12 DNAH5 DNAH6 DNAH7 DNAI3 DNAI7 DNAJA3 DNAJA4 DNAJB2 DNAJB6 DNAJC15 DNAJC21 DNLZ DNM1 DOCK1 DOCK5 DOCK7 DOCK9 DOK4 DOK5 DOP1A DOP1B DPEP1 DPP3 DPYD DPYSL2 DPYSL3 DPYSL4 DR1 DRAM2 DRC10 DRC8 DSC2 DSE DSEL DSG2 DSTYK DTX4 DUS3L DUSP4 DUSP5 DYNC1I2 DYNLT1 DZIP1L EARS2 ECH1 ECHDC1 ECHDC3 EDEM3 EEF1AKMT3 EEF1D EFCAB13 EFEMP1 EFHB EFHD1 EFNA5 EFR3A EGLN3 EHF EHHADH EIF1AD EIF2AK1 EIF2AK4 EIF3B EIF3C EIF3CL EIF4E3 EIF4EBP2 EIF5A ELAPOR1 ELF1 ELMO3 ELP1 ELP3 ELP5 ELP6 EMC2 EME2 EMILIN3 EML4 ENO1 ENPP5 ENTR1 EP400 EPB41L4A EPHA1 EPHB1 EPHX2 EPN3 EPRS1 EPSTI1 ERAP1 ERAP2 ERCC2 ERGIC3 ERI1 ERO1B ERV3-1 ERVV-1 ESPN ESRRB ETS2 EXOSC4 EXOSC5 EXOSC6 EXTL1 EZR FADS1 FAH FAHD1 FAM107A FAM107B FAM117A FAM120B FAM149A FAM149B1 FAM162A FAM177A1 FAM222A FAM234B FAM240A FAM241A FAM3C FAM43A FAM53C FAM81B FAM90A1 FANCA FAR2 FARP2 FARSA FAT4 FBH1 FBLN5 FBP1 FBXO10 FBXO2 FBXO32 FBXW10B FBXW7 FBXW8 FCN2 FDCSP FDFT1 FDX1 FERMT2 FGD4 FGGY FHAD1 FHIP1A FHOD1 FHOD3 FLRT2 FLYWCH1 FMN1 FMNL2 FMNL3 FMO5 FN3K FN3KRP FNIP2 FOLH1 FOXJ3 FOXN2 FOXO3 FOXRED1 FOXRED2 FPGT FPR3 FRA10AC1 FREM3 FRK FRMD4A FSTL1 FTH1 FTSJ3 FUCA1 FUT2 FYCO1 FZD1 FZD10 FZD9 GAA GAB2 GABRA2 GABRB3 GABRP GABRR1 GALC GALM GALNS GALNT1 GALNT3 GALNT4 GALNT7 GALT GAPDH GAPT GATC GATD3 GATM GCFC2 GCLM GCNT3 GDI2 GET1 GFUS GGA2 GGACT GGT1 GGT6 GGT7 GIT1 GJB3 GJB4 GJB5 GLB1L GLDC GLE1 GLI3 GLIPR1L2 GLP1R GLS GLUD1 GLYATL1 GLYATL2 GMPS GNA12 GNA15 GNL2 GNL3 GNMT GNPNAT1 GNPTAB GOLGA4 GOLGA6L10 GOLGA8A GPAM GPAT2 GPATCH1 GPBP1 GPC1 GPNMB GPR108 GPR155 GPR183 GPRC5B GPRC5C GPRIN3 GPT GPX1 GPX3 GPX7 GRAMD1A GRAMD2B GRHPR GRIA1 GRIK4 GRK4 GSAP GSDMD GSR GSTA1 GSTA4 GSTM1 GSTM3 GSTM4 GSTO2 GSTP1 GSTT2B GTF2E1 GTF2F1 GTF2H1 GTF2IRD2 GTF3A H2AZ2 H3-3A H3C6 H4C12 H4C8 HABP4 HACD1 HACD3 HADHB HAUS4 HDAC7 HDGF HDLBP HEATR6 HEBP1 HELB HEPHL1 HGD HHIPL2 HIBADH HIBCH HIF1A HIF3A HINT1 HIP1R HIPK2 HK2 HLA-B HLA-C HLA-DMA HLA-DPA1 HLA-DPB1 HLA-DQA1 HLA-DRA HLA-DRB5 HLF HMGXB3 HOOK1 HORMAD1 HOXB6 HP HPGD HPS1 HS6ST3 HSD17B12 HSD17B2 HSD3B7 HSPA12A HSPA14 HSPA4 HSPA4L HSPA8 HSPB8 HTATIP2 HUS1 HYAL3 HYCC1 ICE2 IDH1 IDH2 IFI35 IFIT5 IFT122 IFT57 IFT88 IGFBP2 IGFBP3 IGIP IGSF11 IKBIP IKZF1 IL12RB2 IL1B IL1R1 IL1RN IL20RA IL32 ILRUN INCENP INHBB INKA1 INPP5B INPP5F INSR INTS1 IPO8 IQCB1 IRAG1 IRAK1BP1 IRAK4 IRF5 IRF7 ISCU ITGA2 ITGA6 ITGAE ITGB3BP ITIH4 ITPK1 ITPKC ITPR2 ITPR3 ITPRID1 IVD IVNS1ABP JAK2 JUP KALRN KANK4 KANSL2 KAT2B KCNC4 KCNJ16 KCNK2 KCNK6 KCNN4 KCNQ3 KCNS2 KCNS3 KCTD12 KCTD20 KCTD8 KDELR2 KDELR3 KDM1A KHNYN KIAA1755 KIF13A KIF16B KIF20B KIF5B KIF6 KIZ KLHL25 KLHL36 KLHL42 KLHL8 KLRC3 KLRC4 KNSTRN KPNA1 KRI1 KRR1 KRT10 KRT15 KRT5 KRT6A KRT6B KRT7 KRTAP5-1 KTN1 KYAT3 KYNU LALBA LAMA3 LAMB3 LAMC1 LAP3 LAPTM4B LARGE2 LARS1 LDAH LDHA LDHB LDHD LFNG LGALS3 LGALS9 LGALSL LGMN LGR6 LHX6 LIMK1 LIMS1 LINGO1 LIPA LIPG LIPT1 LIPT2 LLGL1 LLGL2 LMAN1 LMO3 LMTK1 LMX1B LNPEP LOC122539214 LONP1 LONP2 LONRF2 LOX LOXL4 LPGAT1 LPIN1 LPL LRG1 LRGUK LRPAP1 LRPPRC LRRC2 LRRC20 LRRC23 LRRC56 LRRCC1 LRRFIP1 LRRN2 LTA4H LTBP3 LTBP4 LTBR LTF LTO1 LXN LY6D LY6E LY75 LYNX1 LYPD1 LYPD3 LYPD5 LYRM2 LYSMD2 LYSMD4 LYZ MADD MAN1A1 MAN1A2 MAN2B1 MAN2B2 MANBA MANSC1 MAP2K1 MAP3K13 MAP3K2 MAPDA MAPK1 MAPK13 MAPK8IP2 MAPK9 MAPRE1 MARCHF8 MARCO MARVELD1 MAST1 MAST2 MATN2 MATN3 MAX MCAM MCC MCCC2 MCF2L MCFD2 MCM3AP MCM9 MCOLN2 MCTP1 MCU MDGA1 MDGA2 MDN1 ME3 MED12L MED15 MED17 MED4 MERTK MESP1 METTL15 METTL27 MFAP3L MFF MFHAS1 MFN1 MFN2 MFSD6 MGME1 MGMT MGST3 MIA2 MICU1 MIER1 MIIP MILR1 MIMS2 MINDY4 MISP3 MITD1 MKNK1 MKNK2 MLPH MLST8 MLXIP MMAA MMAB MMP17 MMP24OS MOCS1 MOGAT1 MOXD1 MPHOSPH6 MPZL1 MRC1 MROH1 MROH6 MROH7 MRPL19 MRPL21 MRPL32 MRPL34 MRPL41 MRPL42 MRPL43 MRPL54 MRPS33 MRPS7 MRS2 MS4A14 MSH3 MSH6 MSMO1 MT1E MTAP MTARC1 MTG1 MTG2 MTHFS MTHFSD MTMR10 MTMR12 MTMR6 MTPN MTRF1L MTX3 MUC1 MUC15 MUC4 MUC7 MUSTN1 MVD MX1 MXRA7 MYBPC1 MYH14 MYL12B MYLK3 MYO1C MYO1D MYO1E MYO5A MYO5C MYO9B MYOF MYORG MYRFL MZF1 MZT2A N4BP2 NAA20 NAA30 NAB1 NABP1 NANOS1 NAP1L4 NAPEPLD NAPRT NATD1 NBAS NBEA NBN NBPF10 NBPF12 NBPF14 NBPF15 NBPF26 NBPF3 NBPF8 NCALD NCCRP1 NCF4 NCLN NCMAP NCOA1 NDFIP1 NDRG1 NDUFA10 NDUFA6 NDUFAF1 NDUFAF8 NDUFB10 NDUFS5 NDUFV3 NEDD9 NEIL2 NEK11 NEK6 NEK7 NEK8 NELFB NFASC NFATC1 NFE2L1 NFRKB NFX1 NFXL1 NHERF2 NIBAN2 NIPA1 NIPAL2 NIPSNAP1 NKAIN1 NKX3-2 NLRC5 NLRP1 NME2 NMNAT3 NMRK1 NNAT NNT NOM1 NOMO3 NOPCHAP1 NOTCH2NLA NOXA1 NPDC1 NPFFR2 NPIPB13 NPIPB2 NPNT NQO2 NR3C2 NRAS NRBP1 NRCAM NREP NSA2 NSUN2 NSUN4 NT5C2 NT5C3B NT5DC2 NT5DC3 NTM NTN4 NTNG1 NTPCR NTRK3 NUCB2 NUDCD1 NUDCD3 NUDT12 NUDT14 NUDT18 NUDT2 NUP43 OAT OCEL1 OCIAD2 ODAM ODC1 OLAH OPA1 OPLAH OPRPN OR7C1 ORAI1 ORMDL1 ORMDL3 OS9 OSBPL10 OSBPL3 OSBPL5 OSGEP OXGR1 P2RX4 P2RY6 P4HA2 PAAF1 PABPC4 PABPC4L PACC1 PADI3 PAIP1 PAK2 PALS2 PAM PANX1 PAPOLG PAPSS1 PARP12 PARP4 PARP9 PATJ PAX8 PBLD PBX3 PCNX4 PCTP PCYOX1 PDCD11 PDE11A PDE8A PDGFRA PDHB PDHX PDLIM5 PDPK1 PDXK PEG10 PELI1 PELI2 PERP PEX11A PEX5 PEX6 PFKP PFN2 PGAP1 PGAP3 PGCKA1 PGGHG PGM1 PHC1 PHLDA1 PHLDB3 PHPT1 PHTF2 PHYH PHYHD1 PICALM PIEZO1 PIGN PIGP PIGX PIK3C2G PIKFYVE PILRA PILRB PIP PITPNM3 PITRM1 PIWIL2 PKD2 PKIB PKP2 PKP4 PLA2G12A PLA2G4A PLA2G4C PLAAT3 PLCB1 PLCG2 PLCL1 PLCL2 PLD1 PLEC PLEKHA2 PLEKHA5 PLEKHB1 PLEKHH1 PLEKHS1 PLGRKT PLIN3 PLK3 PLOD2 PLS1 PLXNA1 PMM2 PNKD PNMA8A PNMA8B PNO1 PNP PNRC2 POFUT3 POLE3 POLI POLR1A POLR1D POLR1H POLR2I POLR2J POLR2J2 POMC POMZP3 POTEF PPA1 PPARGC1B PPIA PPIL1 PPIL3 PPM1B PPM1K PPP1R12B PPP1R14B PPP1R1A PPP1R1B PPP1R2 PPP1R21 PPP2R2C PPP2R5B PPP3R1 PPP5C PPT1 PPT2 PRDX6 PRKAA2 PRKAB1 PRKAR2B PRKD2 PRKN PRMT6 PRMT7 PRPF6 PRR13 PRR4 PRR5L PRR7 PRXL2A PSAP PSCA PSD3 PSG4 PSMA4 PSMB3 PSMC1 PSMD5 PSME2 PSRC1 PTCD3 PTGER3 PTGES PTGR1 PTGR3 PTHLH PTK6 PTP4A1 PTPDC1 PTPN18 PTPN20 PTPN3 PTPRZ1 PTTG1IP PUM3 PUS7L PWP2 PWWP2A PXDNL PYGB PYGL PYROXD1 PYROXD2 QDPR QPRT QRSL1 RAB11A RAB11FIP2 RAB11FIP4 RAB15 RAB18 RAB27A RAB29 RAB2A RAB36 RAB38 RAB3C RAB3GAP2 RAB3IP RAB5A RAB6B RAB7B RABEP1 RABL3 RAD21L1 RALB RANBP17 RANGAP1 RAP1GAP2 RAPGEF2 RAPGEF3 RASAL2 RASGRP3 RASIP1 RASL10B RASSF10 RASSF2 RASSF4 RASSF6 RASSF9 RBBP8NL RBM18 RBM23 RBM27 RBM44 RBMS2 RBP1 RBPMS RC3H2 RCAN2 RCC1 RCC1L RCHY1 RCSD1 REEP5 RELT RERE RETSAT REV1 REX1BD REXO4 RFT1 RFTN2 RGPD4 RGPD8 RGS14 RGS7BP RHOQ RHOU RIF1 RIMKLA RIMS1 RIOK1 RMND1 RNASE4 RNASEH2B RNASEK RNASEL RNF10 RNF144B RNF152 RNF180 RNF187 RNF213 RNF222 RNF24 RNH1 ROBO3 ROR1 RORA ROS1 RPA2 RPA3 RPL10A RPL12 RPL13 RPL14 RPL27 RPL36 RPL36AL RPL8 RPL9 RPN1 RPRD1A RPS10 RPS14 RPS2 RPS23 RPS24 RPS26 RPS27L RPS28 RPS3A RPS5 RPS6 RPS6KB2 RPS8 RPSA RRAGA RRP12 RRP7A RRP8 RSPH3 RTN1 RTN4 RTN4RL1 RXRA RYK S100A1 S100A13 S100A6 S100A7 S100A9 S100B SAA2 SACK1A SACK1B SARS1 SATB1 SAXO6 SCAMP3 SCAMP5 SCAPER SCARA3 SCARB2 SCFD1 SCNN1B SCRN2 SDC1 SDC2 SDK1 SEC14L1 SEC14L6 SEC24B SEC61G SELENOM SELENOP SELENOW SEPHS1 SEPTIN10 SEPTIN2 SEPTIN8 SERGEF SERHL2 SERINC2 SERINC5 SERP1 SERPINA5 SERPINE2 SESN1 SESTD1 SETD9 SF3B2 SFMBT1 SFTPA2 SFXN2 SFXN3 SGCB SGPP2 SGSM2 SH2D3A SH2D4A SH3BGR SH3BGRL2 SH3BGRL3 SH3BP2 SH3D19 SH3GLB1 SH3GLB2 SH3PXD2A SH3RF2 SH3TC2 SHC2 SHISA4 SHISAL2B SHMT1 SHPK SHTN1 SIPA1 SIPA1L2 SIRAL2 SIRPA SIRPB1 SKAP1 SLC16A12 SLC1A2 SLC20A1 SLC23A1 SLC24A3 SLC26A2 SLC30A9 SLC35B3 SLC35E2B SLC35H1 SLC36A1 SLC37A1 SLC38A3 SLC39A12 SLC41A1 SLC44A2 SLC44A5 SLC45A3 SLC46A3 SLC48A1 SLC5A1 SLC71A2 SLC7A2 SLC9A1 SLC9A2 SLC9A4 SLC9A5 SLC9A9 SLCO4C1 SLFN11 SLFN13 SLFN5 SMAD9 SMARCB1 SMARCD3 SMARCE1 SMC4 SMC6 SMCR8 SMG9 SMIM1 SMIM10L1 SMIM19 SMIM20 SMIM30 SMOC1 SMPDL3B SMR3B SNAP29 SNAPC5 SNCG SNPH SNRNP27 SNTB2 SNUPN SNX11 SNX16 SNX19 SNX30 SNX5 SNX7 SOCS5 SOHLH2 SORBS2 SORL1 SORT1 SOSTDC1 SOWAHC SOX18 SOX5 SP1 SP110 SP6 SPAG7 SPATA18 SPATA20 SPATA6L SPATC1L SPECC1 SPEN SPG21 SPINK8 SPINT1 SPIRE1 SPIRE2 SPNS2 SPP1 SPPL2A SPRYD4 SPSB2 SPTBN5 SPTLC3 SPTSSA SPTY2D1 SRA1 SRC SRD5A1 SRD5A3 SRI SRP14 SRP54 SRP72 SRPRB SRR SRSF4 SRSF9 SSR1 ST13 ST18 ST6GAL1 ST6GALNAC3 ST7L ST8SIA1 STAC STAP2 STARD10 STAT3 STC1 STEAP3 STEAP4 STIM1 STIM2 STIMATE STK10 STK17B STK32C STK39 STK4 STMP1 STOM STON2 STOX1 STOX2 STRN STX2 STX7 STXBP2 STYXL1 SUCO SULF2 SULT1A1 SULT1C4 SUMF2 SURF1 SURF2 SURF6 SUSD2 SUSD4 SVIP SWT1 SYCE1 SYCE3 SYN3 SYNC SYNE1 SYNGR2 SYNJ2 SYNM SYNRG SYS1 SYTL2 TACC1 TACC2 TACR2 TACSTD2 TADA2B TAF4B TAPBPL TARS1 TAX1BP1 TAX1BP3 TBC1D2B TBC1D5 TBC1D9B TBCD TBCK TBKBP1 TC2N TCEA3 TCF7 TCP11L1 TDRD3 TDRD5 TDRD9 TDRKH TDRP TECPR2 TECR TEN1 TENT2 TEPSIN TES TESC TF TFAP2C TFCP2L1 TG TGFBR3 TGM5 TGOLN2 THBS2 THBS3 THEM4 THEM6 THNSL2 THRSP THSD7B THUMPD1 TIGD5 TIMM10 TK2 TLCD3A TLCD4 TLE2 TLL2 TLR2 TLR4 TLR6 TMA7 TMBIM4 TMC5 TMED8 TMEM106B TMEM165 TMEM171 TMEM176A TMEM176B TMEM178B TMEM182 TMEM220 TMEM229B TMEM230 TMEM255B TMEM45A TMEM63A TMEM87B TMEM9 TMEM97 TMOD3 TMPRSS2 TMSB10 TMX4 TNC TNFRSF11A TNFRSF11B TNFRSF14 TNFSF13 TNIP1 TNIP2 TNKS2 TNRC18 TNS1 TOGARAM2 TOMM20 TOMM7 TOP1MT TOP2B TOR1B TOX3 TP53I11 TPBG TPCN1 TPD52 TPD52L1 TPGS2 TPMT TPRA1 TPRKB TRABD2A TRAF3 TRAF5 TRAPPC4 TRIM16 TRIM22 TRIM27 TRIM37 TRIM38 TRIM58 TRIM6 TRIM62 TRIM63 TRIM66 TRIO TRIOBP TRIP4 TRIT1 TRMT2A TRMT61B TRPC4AP TRPC6 TRPM4 TRPS1 TRPV3 TRUB1 TSC2 TSEN15 TSPAN12 TSPAN13 TSPAN14 TSPAN15 TSPAN9 TSPYL1 TSPYL5 TSTD1 TTC1 TTC12 TTC3 TTC38 TTC39C TTC9 TTYH2 TUBA1A TUBB6 TUFT1 TULP4 TXNDC16 TXNDC17 TYW1 TYW1B UBALD2 UBC UBE2E2 UBE2F UBE2M UBE2Q1 UBXN2B UBXN6 UCP2 UGGT2 UGT2B7 ULK4 UMAD1 UPF3A UPK3BL1 UPP2 UQCC1 UQCC2 UQCC3 UQCRFS1 URB1 USP35 USP40 USP48 USP53 VAMP8 VAPB VCAM1 VCP VDR VIPR2 VIRMA VOPP1 VPS11 VPS36 VPS53 VSIG10L VTI1B VWA5A VWDE VXN WARS2 WASHC2A WASHC2C WASHC3 WBP2 WDR41 WDR47 WDR55 WDR6 WDR86 WDR97 WDSUB1 WFDC3 WHRN WNT5A WSCD1 WWTR1 XAB2 XBP1 XDH XRCC1 XRCC2 XRRA1 XXYLT1 YBEY YBX3 YDJC YJU2 YKT6 YOD1 YTHDC2 YWHAG YWHAZ ZBTB4 ZC3H7B ZCCHC2 ZDHHC13 ZDHHC2 ZDHHC4 ZDHHC6 ZDHHC7 ZFAT ZFP62 ZFYVE19 ZG16B ZIC1 ZMIZ2 ZMYND12 ZNF124 ZNF140 ZNF181 ZNF213 ZNF215 ZNF233 ZNF248 ZNF257 ZNF266 ZNF268 ZNF284 ZNF286A ZNF333 ZNF34 ZNF37A ZNF382 ZNF429 ZNF436 ZNF440 ZNF443 ZNF467 ZNF470 ZNF471 ZNF480 ZNF493 ZNF501 ZNF514 ZNF516 ZNF528 ZNF575 ZNF611 ZNF641 ZNF66 ZNF664 ZNF675 ZNF677 ZNF680 ZNF696 ZNF704 ZNF737 ZNF778 ZNF860 ZNF880 ZNF91 ZP3 ZSCAN29 ZSWIM7
Column: mmc9.xlsx-ST10-Table_S10_Summary_of_colocalization_results_comparing_milk_eQTLs_to_GTEx_Related_to_Figure_2

Genes (2079): A1BG AAMDC ABCA10 ABCA13 ABCA4 ABHD11 ABHD5 ABI3BP ABTB2 ACAA1 ACAA2 ACADM ACCS ACE ACLY ACO1 ACOT1 ACOT2 ACOX2 ACOX3 ACP5 ACP6 ACSF3 ACSL1 ACSL3 ACSM1 ACSS2 ACTR8 ACVR1 ADA2 ADAM15 ADAM28 ADAM32 ADAT1 ADCY5 ADGRE2 ADGRF1 ADH5 ADHFE1 ADI1 ADIPOR1 ADRA1B ADSL ADSS2 AFAP1 AFAP1L2 AFDN AFF1 AGA AGAP9 AGPS AGR2 AHI1 AIF1L AK3 AK4 AK5 AKAP13 AKAP19 AKAP3 AKAP6 AKR1A1 AKR1C1 AKR1C2 AKR1C3 AKR1C4 AKR1E2 ALDH16A1 ALDH18A1 ALDH1A1 ALDH1L1 ALDH3A2 ALDH4A1 ALDH5A1 ALDH6A1 ALDH7A1 ALDH9A1 ALOX15 ALOX5 ALPL AMIGO1 AMY2B ANAPC13 ANGPT1 ANK3 ANKRD27 ANKRD36B ANKRD40 ANKRD42 ANKRD50 ANKRD65 ANKRD9 ANO10 ANO3 ANO4 ANO5 ANPEP ANTXR2 ANXA1 ANXA11 ANXA3 ANXA5 ANXA6 AP1B1 AP1G1 AP2A1 AP2M1 AP2S1 AP3B2 AP3D1 AP3M1 AP3S2 AP4B1 APBB2 APIP APMAP APOBEC3C APOC1 APOC2 APOE APOL4 APPL2 APRT AQP3 ARAP2 ARC ARF3 ARFGAP3 ARG2 ARHGAP28 ARHGAP29 ARHGAP31 ARHGAP32 ARHGEF19 ARHGEF26 ARHGEF35 ARHGEF37 ARHGEF5 ARHGEF7 ARL15 ARL16 ARL17B ARL6IP5 ARMC9 ARPIN ARPP19 ARRDC4 ARSA AS3MT ASAH1 ASAH2B ASAP3 ASB1 ASCC2 ASCC3 ASL ASNSD1 ASRGL1 ATAD3C ATF4 ATG10 ATIC ATM ATP13A2 ATP13A3 ATP13A4 ATP1B2 ATP2B2 ATP2C2 ATP5IF1 ATP6V0A2 ATP6V0A4 ATP6V0E2 ATP6V1C1 ATP6V1D ATP6V1E1 ATPAF2 ATR ATXN3 AVEN AVIL AZIN1 B2M B3GNT3 B4GALT4 BACC1 BACH1 BACH2 BAG3 BAIAP3 BAK1 BATF3 BAZ2B BBOX1 BBS10 BBS2 BCKDHA BCL2L13 BCR BDH2 BDP1 BEND5 BEST3 BHLHA15 BHLHE40 BICDL2 BIN1 BIRC3 BKGD BLTP1 BLTP3A BOK BORCS7 BPNT1 BRD3 BRINP1 BRINP3 BRME1 BSCL2 BSPRY BST2 BTG3 BTN3A1 BTN3A2 C11orf52 C12orf42 C12orf75 C16orf89 C18orf63 C1QL3 C1QTNF6 C1RL C1orf115 C1orf50 C21orf91 C2CD5 C2orf15 C3 C4A C4B C4BPA C4BPB C4orf33 C9orf43 CAB39 CAB39L CABCOCO1 CABYR CACNA1B CACNB3 CACUL1 CADM1 CALCOCO2 CALD1 CALM1 CAMK2D CANX CAP1 CAPG CAPN1 CAPN2 CAPN8 CAPRIN1 CAPZB CARD8 CARNMT1 CASP7 CAST CAT CBLN3 CBR1 CBR3 CBR4 CBS CBX6 CCDC148 CCDC163 CCDC170 CCDC174 CCDC180 CCDC200 CCDC25 CCDC32 CCDC40 CCDC50 CCDC6 CCDC69 CCDC7 CCDC8 CCDC82 CCDC88B CCDC91 CCDC93 CCM2 CCNDBP1 CCSER1 CCT3 CCT6B CCT8 CCZ1 CCZ1B CD101 CD14 CD164 CD180 CD24 CD27 CD36 CD37 CD46 CD68 CD81 CDADC1 CDC42BPA CDC42EP3 CDC42EP4 CDC7 CDCP1 CDH4 CDK10 CDK11A CDK18 CDK2AP1 CDK5RAP2 CDK5RAP3 CDK7 CDYL CDYL2 CEACAM5 CEBPZOS CEL CELF2 CELSR2 CENPM CENPP CENPQ CENPU CEP112 CEP170B CEP192 CEP20 CEP350 CEP41 CEP57 CEP63 CEP85L CERCAM CFAP410 CFAP91 CFDP1 CFL2 CHAF1A CHCHD2 CHD7 CHI3L1 CHML CHMP2B CHMP3 CHMP4A CHMP4B CHMP4C CHP1 CHPT1 CHRDL2 CHST2 CHST3 CHST6 CHURC1 CIB1 CIDEA CISD1 CISD2 CKAP2 CKB CKMT1B CLBA1 CLDN1 CLDN23 CLDN3 CLHC1 CLIC4 CLIC6 CLOCK CLPSL1 CLPSL2 CLTCL1 CLU CMPK1 CMTM7 CMTR1 CMTR2 CNDP2 CNGA1 CNIH4 CNKSR1 CNNM4 CNOT1 CNTFR CNTNAP3B COA6 COG4 COG5 COL4A1 COL4A4 COL5A2 COL6A1 COMT COPG2 COPZ2 CORIN COX14 COX4I1 COX7A1 COX7A2L COXFA4 CPA5 CPB2 CPD CPM CPNE1 CPNE7 CPS1 CPSF1 CPSF2 CPVL CRABP1 CRAT CRCP CREBBP CREG1 CRISP2 CROCC CRYZ CSF1 CSTB CSTF2T CTC1 CTDSPL CTNNA1 CTNNAL1 CTNNB1 CTNND2 CTNS CTSB CTSC CTSH CTSS CTTN CUL1 CWF19L2 CXCL16 CXCL2 CXCL3 CYB5A CYB5B CYB5R2 CYB5R3 CYP24A1 CYP2J2 CYP4F11 CYP4V2 CYTH2 CYYR1 DAB2IP DACT1 DAG1 DAZAP2 DBI DBNDD1 DBNDD2 DCAF11 DCP1B DCPH1 DCSTAMP DCTN5 DDRGK1 DDT DDX1 DDX11 DDX55 DDX60L DEF6 DEFB1 DEMA1 DENND10 DENND1B DENND2A DENND3 DGAT2 DHFR DHFR2 DHRS1 DHRS11 DHRS4 DHRS9 DHX8 DIAPH3 DIP2B DIS3L DKKL1 DLG1 DLG5 DMTN DMXL2 DNAAF9 DNAH12 DNAH5 DNAH6 DNAH7 DNAI3 DNAI7 DNAJA3 DNAJA4 DNAJB2 DNAJB6 DNAJC15 DNAJC21 DNLZ DNM1 DOCK1 DOCK5 DOCK7 DOCK9 DOK4 DOK5 DOP1A DOP1B DPEP1 DPP3 DPYD DPYSL2 DPYSL3 DPYSL4 DR1 DRAM2 DRC10 DRC8 DSC2 DSE DSEL DSG2 DSTYK DTX4 DUS3L DUSP4 DUSP5 DYNC1I2 DYNLT1 DZIP1L EARS2 ECH1 ECHDC1 ECHDC3 EDEM3 EEF1AKMT3 EEF1D EFCAB13 EFEMP1 EFHB EFHD1 EFNA5 EFR3A EGLN3 EHF EHHADH EIF1AD EIF2AK1 EIF2AK4 EIF3B EIF3C EIF3CL EIF4E3 EIF4EBP2 EIF5A ELAPOR1 ELF1 ELMO3 ELP1 ELP3 ELP5 ELP6 EMC2 EME2 EMILIN3 EML4 ENO1 ENPP5 ENTR1 EP400 EPB41L4A EPHA1 EPHB1 EPHX2 EPN3 EPRS1 EPSTI1 ERAP1 ERAP2 ERCC2 ERGIC3 ERI1 ERO1B ERV3-1 ERVV-1 ESPN ESRRB ETS2 EXOSC4 EXOSC5 EXOSC6 EXTL1 EZR FADS1 FAH FAHD1 FAM107A FAM107B FAM117A FAM120B FAM149A FAM149B1 FAM162A FAM177A1 FAM222A FAM234B FAM241A FAM3C FAM43A FAM53C FAM81B FAM90A1 FANCA FAR2 FARP2 FARSA FAT4 FBH1 FBLN5 FBP1 FBXO10 FBXO2 FBXO32 FBXW10B FBXW7 FBXW8 FCN2 FDCSP FDFT1 FDX1 FERMT2 FGD4 FGGY FHAD1 FHIP1A FHOD1 FHOD3 FLRT2 FLYWCH1 FMN1 FMNL2 FMNL3 FMO5 FN3K FN3KRP FNIP2 FOLH1 FOXJ3 FOXN2 FOXO3 FOXRED1 FOXRED2 FPGT FPR3 FRA10AC1 FREM3 FRK FRMD4A FSTL1 FTH1 FTSJ3 FUCA1 FUT2 FYCO1 FZD1 FZD10 FZD9 GAA GAB2 GABRA2 GABRB3 GABRP GABRR1 GALC GALM GALNS GALNT1 GALNT3 GALNT4 GALNT7 GALT GAPDH GAPT GATC GATD3 GATM GCFC2 GCLM GCNT3 GDI2 GET1 GFUS GGA2 GGACT GGT1 GGT6 GGT7 GIT1 GJB3 GJB4 GJB5 GLB1L GLDC GLE1 GLI3 GLIPR1L2 GLP1R GLS GLUD1 GLYATL1 GLYATL2 GMPS GNA12 GNA15 GNL2 GNL3 GNMT GNPNAT1 GNPTAB GOLGA4 GOLGA6L10 GOLGA8A GPAM GPAT2 GPATCH1 GPBP1 GPC1 GPNMB GPR108 GPR155 GPR183 GPRC5B GPRC5C GPRIN3 GPT GPX1 GPX3 GPX7 GRAMD1A GRAMD2B GRHPR GRIA1 GRIK4 GRK4 GSAP GSDMD GSR GSTA1 GSTA4 GSTM1 GSTM3 GSTM4 GSTO2 GSTP1 GSTT2B GTF2E1 GTF2F1 GTF2H1 GTF2IRD2 GTF3A H2AZ2 H3-3A H3C6 H4C12 H4C8 HABP4 HACD1 HACD3 HADHB HAUS4 HDAC7 HDGF HDLBP HEATR6 HEBP1 HELB HEPHL1 HFE HGD HHIPL2 HIBADH HIBCH HIF1A HIF3A HINT1 HIP1R HIPK2 HK2 HLA-B HLA-C HLA-DMA HLA-DPA1 HLA-DPB1 HLA-DQA1 HLA-DRA HLA-DRB5 HLF HMGXB3 HOOK1 HORMAD1 HOXB6 HP HPGD HPS1 HS6ST3 HSD17B12 HSD17B2 HSD3B7 HSPA12A HSPA14 HSPA4 HSPA4L HSPA8 HSPB8 HTATIP2 HUS1 HYAL3 HYCC1 ICE2 IDH1 IDH2 IFI35 IFIT5 IFT122 IFT57 IFT88 IGFBP2 IGFBP3 IGIP IGSF11 IKBIP IKZF1 IL12RB2 IL1B IL1R1 IL1RN IL20RA IL32 ILRUN INCENP INHBB INKA1 INPP5B INPP5F INSR INTS1 IPO8 IQCB1 IRAG1 IRAK1BP1 IRAK4 IRF5 IRF7 ISCU ITGA2 ITGA6 ITGAE ITGB3BP ITIH4 ITPK1 ITPKC ITPR2 ITPR3 ITPRID1 IVD IVNS1ABP JAK2 JUP KALRN KANK4 KANSL2 KAT2B KCNC4 KCNJ16 KCNK2 KCNK6 KCNN4 KCNQ3 KCNS2 KCNS3 KCTD12 KCTD20 KCTD8 KDELR2 KDELR3 KDM1A KHNYN KIAA1755 KIF13A KIF16B KIF20B KIF5B KIF6 KIZ KLHL25 KLHL36 KLHL42 KLHL8 KLRC3 KLRC4 KNSTRN KPNA1 KRI1 KRR1 KRT10 KRT15 KRT5 KRT6A KRT6B KRT7 KRTAP5-1 KTN1 KYAT3 KYNU LALBA LAMA3 LAMB3 LAMC1 LAP3 LAPTM4B LARGE2 LARS1 LDAH LDHA LDHB LDHD LFNG LGALS3 LGALS9 LGALSL LGMN LGR6 LHX6 LIMK1 LIMS1 LINGO1 LIPA LIPG LIPT1 LIPT2 LLGL1 LLGL2 LMAN1 LMO3 LMTK1 LMX1B LNPEP LONP1 LONP2 LONRF2 LOX LOXL4 LPGAT1 LPIN1 LPL LRG1 LRGUK LRPAP1 LRPPRC LRRC2 LRRC20 LRRC23 LRRC56 LRRCC1 LRRFIP1 LRRN2 LTA4H LTBP3 LTBP4 LTBR LTF LTO1 LXN LY6D LY6E LY75 LYNX1 LYPD1 LYPD3 LYPD5 LYRM2 LYSMD2 LYSMD4 LYZ MADD MAN1A1 MAN1A2 MAN2B1 MAN2B2 MANBA MANSC1 MAP2K1 MAP3K13 MAP3K2 MAPDA MAPK1 MAPK13 MAPK8IP2 MAPK9 MAPRE1 MARCO MARVELD1 MAST1 MAST2 MATN2 MATN3 MAX MCAM MCC MCCC2 MCF2L MCFD2 MCM3AP MCM9 MCOLN2 MCTP1 MCU MDGA1 MDGA2 MDN1 ME3 MED12L MED15 MED17 MED4 MERTK MESP1 METTL15 METTL27 MFAP3L MFF MFHAS1 MFN1 MFN2 MFSD6 MGME1 MGMT MGST3 MIA2 MICU1 MIER1 MIIP MILR1 MIMS2 MINDY4 MISP3 MITD1 MKNK1 MKNK2 MLPH MLST8 MLXIP MMAA MMAB MMP17 MMP24OS MOCS1 MOGAT1 MOXD1 MPHOSPH6 MPZL1 MRC1 MROH1 MROH6 MROH7 MRPL19 MRPL21 MRPL32 MRPL34 MRPL41 MRPL42 MRPL43 MRPL54 MRPS33 MRPS7 MRS2 MS4A14 MSH3 MSH6 MSMO1 MT1E MTAP MTG1 MTG2 MTHFS MTHFSD MTMR10 MTMR12 MTMR6 MTPN MTRF1L MTX3 MUC1 MUC15 MUC4 MUC7 MUSTN1 MVD MX1 MXRA7 MYBPC1 MYH14 MYL12B MYLK3 MYO1C MYO1D MYO1E MYO5A MYO5C MYO9B MYOF MYORG MYRFL MZF1 MZT2A N4BP2 NAA20 NAA30 NAB1 NABP1 NANOS1 NAP1L4 NAPEPLD NAPRT NATD1 NBAS NBEA NBN NBPF10 NBPF12 NBPF14 NBPF15 NBPF26 NBPF3 NBPF8 NCALD NCCRP1 NCF4 NCLN NCMAP NCOA1 NDFIP1 NDRG1 NDUFA10 NDUFA6 NDUFAF1 NDUFAF8 NDUFB10 NDUFS5 NDUFV3 NEDD9 NEIL2 NEK11 NEK6 NEK7 NEK8 NELFB NFASC NFATC1 NFE2L1 NFRKB NFX1 NFXL1 NHERF2 NIBAN2 NIPA1 NIPAL2 NIPSNAP1 NKAIN1 NKX3-2 NLRC5 NLRP1 NME2 NMNAT3 NMRK1 NNAT NNT NOM1 NOMO3 NOPCHAP1 NOXA1 NPDC1 NPEPL1 NPFFR2 NPNT NQO2 NR3C2 NRAS NRBP1 NRCAM NREP NSA2 NSUN2 NSUN4 NT5C2 NT5C3B NT5DC2 NT5DC3 NTM NTN4 NTNG1 NTPCR NTRK3 NUCB2 NUDCD1 NUDCD3 NUDT12 NUDT14 NUDT18 NUDT2 NUP43 OAT OCEL1 OCIAD2 ODAM ODC1 OLAH OPA1 OPLAH OPRPN OR7C1 ORAI1 ORMDL1 ORMDL3 OS9 OSBPL10 OSBPL3 OSBPL5 OSGEP OXGR1 P2RX4 P2RY6 P4HA2 PAAF1 PABPC4 PABPC4L PACC1 PADI3 PAIP1 PAK2 PAM PANX1 PAPOLG PAPSS1 PARP12 PARP4 PARP9 PATJ PAX8 PBLD PBX3 PCNX4 PCTP PCYOX1 PDCD11 PDE11A PDE8A PDGFRA PDHB PDHX PDLIM5 PDPK1 PDXK PEG10 PELI1 PELI2 PERP PEX11A PEX5 PEX6 PFKP PFN2 PGAP1 PGAP3 PGCKA1 PGGHG PGM1 PHC1 PHLDA1 PHLDB3 PHPT1 PHTF2 PHYH PHYHD1 PICALM PIEZO1 PIGN PIGP PIGX PIK3C2G PIKFYVE PILRA PILRB PIP PITPNM3 PITRM1 PIWIL2 PKD2 PKIB PKP2 PKP4 PLA2G12A PLA2G4A PLA2G4C PLAAT3 PLCB1 PLCG2 PLCL1 PLCL2 PLD1 PLEC PLEKHA2 PLEKHA5 PLEKHB1 PLEKHH1 PLEKHS1 PLGRKT PLIN3 PLK3 PLOD2 PLS1 PLXNA1 PMM2 PNKD PNMA8A PNMA8B PNO1 PNP PNRC2 POFUT3 POLE3 POLI POLR1A POLR1D POLR1H POLR2I POLR2J POLR2J2 POMC POMZP3 POTEF PPA1 PPARGC1B PPIA PPIL1 PPIL3 PPM1B PPM1K PPP1R12B PPP1R14B PPP1R1A PPP1R1B PPP1R2 PPP1R21 PPP2R2C PPP2R5B PPP3R1 PPP5C PPT1 PPT2 PRDX6 PRKAA2 PRKAB1 PRKAR2B PRKD2 PRKN PRMT6 PRMT7 PRPF6 PRR13 PRR4 PRR5L PRR7 PRXL2A PSAP PSCA PSD3 PSG4 PSMA4 PSMB3 PSMC1 PSMD5 PSME2 PSRC1 PTCD3 PTGER3 PTGES PTGR1 PTGR3 PTHLH PTK6 PTP4A1 PTPDC1 PTPN18 PTPN20 PTPN3 PTPRZ1 PTTG1IP PUM3 PUS7L PWP2 PWWP2A PXDNL PYGB PYGL PYROXD1 PYROXD2 QDPR QPRT QRSL1 RAB11A RAB11FIP2 RAB11FIP4 RAB15 RAB18 RAB27A RAB29 RAB2A RAB36 RAB38 RAB3C RAB3GAP2 RAB3IP RAB5A RAB6B RAB7B RABEP1 RABL3 RAD21L1 RALB RANBP17 RANGAP1 RAP1GAP2 RAPGEF2 RAPGEF3 RASAL2 RASGRP3 RASIP1 RASL10B RASSF10 RASSF2 RASSF4 RASSF6 RASSF9 RBBP8NL RBM18 RBM23 RBM27 RBM44 RBMS2 RBP1 RBPMS RC3H2 RCAN2 RCC1 RCC1L RCHY1 RCSD1 REEP5 RELT RERE RETSAT REV1 REX1BD REXO4 RFT1 RFTN2 RGPD4 RGPD8 RGS14 RGS7BP RHOQ RHOU RIF1 RIMKLA RIMS1 RIOK1 RMND1 RNASE4 RNASEH2B RNASEK RNASEL RNF10 RNF144B RNF152 RNF180 RNF187 RNF213 RNF222 RNF24 RNH1 ROBO3 ROR1 RORA ROS1 RPA2 RPA3 RPL10A RPL12 RPL13 RPL14 RPL27 RPL36 RPL36AL RPL8 RPL9 RPN1 RPRD1A RPS10 RPS14 RPS2 RPS23 RPS24 RPS26 RPS27L RPS28 RPS3A RPS5 RPS6 RPS6KB2 RPS8 RPSA RRAGA RRP12 RRP7A RRP8 RSPH3 RTN1 RTN4 RTN4RL1 RXRA RYK S100A1 S100A13 S100A6 S100A7 S100A9 S100B SAA2 SACK1A SACK1B SATB1 SAXO6 SCAMP3 SCAMP5 SCAPER SCARA3 SCARB2 SCFD1 SCNN1B SCRN2 SDC1 SDC2 SDK1 SEC14L1 SEC14L6 SEC24B SEC61G SELENOM SELENOP SELENOW SEPHS1 SERGEF SERHL2 SERINC2 SERINC5 SERP1 SERPINA5 SERPINE2 SESN1 SESTD1 SETD9 SF3B2 SFMBT1 SFTPA2 SFXN2 SFXN3 SGCB SGPP2 SGSM2 SH2D3A SH2D4A SH3BGR SH3BGRL2 SH3BGRL3 SH3BP2 SH3D19 SH3GLB1 SH3GLB2 SH3PXD2A SH3RF2 SH3TC2 SHC2 SHISA4 SHISAL2B SHMT1 SHPK SHTN1 SIPA1 SIPA1L2 SIRAL2 SIRPA SIRPB1 SKAP1 SLC16A12 SLC1A2 SLC20A1 SLC23A1 SLC24A3 SLC26A2 SLC30A9 SLC35B3 SLC35E2B SLC35H1 SLC36A1 SLC37A1 SLC38A3 SLC39A12 SLC41A1 SLC44A2 SLC44A5 SLC45A3 SLC46A3 SLC48A1 SLC5A1 SLC71A2 SLC7A2 SLC9A1 SLC9A2 SLC9A4 SLC9A5 SLC9A9 SLCO4C1 SLFN11 SLFN13 SLFN5 SMAD9 SMARCB1 SMARCD3 SMARCE1 SMC4 SMC6 SMCR8 SMG9 SMIM1 SMIM10L1 SMIM19 SMIM20 SMIM30 SMOC1 SMPDL3B SMR3B SNAP29 SNAPC5 SNCG SNPH SNRNP27 SNTB2 SNUPN SNX11 SNX16 SNX19 SNX30 SNX5 SNX7 SOCS5 SOHLH2 SORBS2 SORL1 SORT1 SOSTDC1 SOWAHC SOX18 SOX5 SP1 SP110 SP6 SPAG7 SPATA18 SPATA20 SPATA32 SPATA6L SPATC1L SPECC1 SPEN SPG21 SPINK8 SPINT1 SPIRE1 SPIRE2 SPNS2 SPP1 SPPL2A SPRYD4 SPSB2 SPTBN5 SPTLC3 SPTSSA SPTY2D1 SRA1 SRC SRD5A1 SRD5A3 SRI SRP14 SRP54 SRP72 SRPRB SRR SRSF4 SRSF9 SSR1 ST13 ST18 ST6GAL1 ST6GALNAC3 ST7L ST8SIA1 STAC STAP2 STARD10 STAT3 STC1 STEAP3 STEAP4 STIM1 STIM2 STIMATE STK10 STK17B STK32C STK39 STK4 STMP1 STOM STON2 STOX1 STOX2 STRN STX2 STX7 STXBP2 STYXL1 SUCO SULF2 SULT1A1 SULT1C4 SUMF2 SURF1 SURF2 SURF6 SUSD2 SUSD4 SVIP SWT1 SYCE1 SYCE3 SYN3 SYNC SYNE1 SYNGR2 SYNJ2 SYNM SYNRG SYS1 SYTL2 TACC1 TACC2 TACR2 TACSTD2 TADA2B TAF4B TAPBPL TARS1 TAX1BP1 TAX1BP3 TBC1D2B TBC1D5 TBC1D9B TBCD TBCK TBKBP1 TC2N TCEA3 TCF7 TCP11L1 TDRD3 TDRD5 TDRD9 TDRKH TDRP TECPR2 TECR TEN1 TENT2 TEPSIN TES TESC TF TFAP2C TFCP2L1 TG TGFBR3 TGM5 TGOLN2 THBS2 THBS3 THEM4 THEM6 THNSL2 THRSP THSD7B THUMPD1 TIGD5 TIMM10 TK2 TLCD3A TLCD4 TLE2 TLL2 TLR2 TLR4 TLR6 TMA7 TMBIM4 TMC5 TMED8 TMEM106B TMEM165 TMEM171 TMEM176A TMEM176B TMEM178B TMEM182 TMEM220 TMEM229B TMEM230 TMEM255B TMEM45A TMEM63A TMEM87B TMEM9 TMEM97 TMOD3 TMPRSS2 TMSB10 TMX4 TNC TNFRSF11A TNFRSF11B TNFRSF14 TNFSF13 TNIP1 TNIP2 TNKS2 TNRC18 TNS1 TOGARAM2 TOMM20 TOMM7 TOP1MT TOP2B TOR1B TOX3 TP53I11 TPBG TPCN1 TPD52 TPD52L1 TPGS2 TPMT TPRA1 TPRKB TRABD2A TRAF3 TRAF5 TRAPPC4 TRIM16 TRIM22 TRIM27 TRIM37 TRIM38 TRIM58 TRIM6 TRIM62 TRIM63 TRIM66 TRIO TRIOBP TRIP4 TRIT1 TRMT2A TRMT61B TRPC4AP TRPC6 TRPM4 TRPS1 TRPV3 TRUB1 TSC2 TSEN15 TSPAN12 TSPAN13 TSPAN14 TSPAN15 TSPAN9 TSPYL1 TSPYL5 TSTD1 TTC1 TTC12 TTC3 TTC38 TTC39C TTC9 TTYH2 TUBA1A TUBB6 TUFT1 TULP4 TXNDC16 TXNDC17 TYW1 TYW1B UBALD2 UBC UBE2E2 UBE2F UBE2M UBE2Q1 UBXN2B UBXN6 UCP2 UGGT2 UGT2B7 ULK4 UMAD1 UPF3A UPK3BL1 UPP2 UQCC1 UQCC2 UQCC3 UQCRFS1 URB1 USP35 USP40 USP48 USP53 VAMP8 VAPB VCAM1 VCP VDR VIPR2 VIRMA VOPP1 VPS11 VPS36 VPS53 VSIG10L VTI1B VWA5A VWDE VXN WARS2 WASHC2C WASHC3 WBP2 WDR41 WDR47 WDR55 WDR6 WDR86 WDR97 WDSUB1 WFDC3 WHRN WNT5A WSCD1 WWTR1 XAB2 XBP1 XDH XRCC1 XRCC2 XRRA1 XXYLT1 YBEY YBX3 YDJC YJU2 YKT6 YOD1 YTHDC2 YWHAG YWHAZ ZBTB4 ZC3H7B ZCCHC2 ZDHHC13 ZDHHC2 ZDHHC4 ZDHHC6 ZDHHC7 ZFAT ZFP62 ZFYVE19 ZG16B ZIC1 ZMIZ2 ZMYND12 ZNF124 ZNF140 ZNF181 ZNF213 ZNF215 ZNF233 ZNF248 ZNF254 ZNF257 ZNF266 ZNF268 ZNF284 ZNF286A ZNF333 ZNF34 ZNF37A ZNF382 ZNF429 ZNF436 ZNF440 ZNF443 ZNF467 ZNF470 ZNF471 ZNF480 ZNF493 ZNF501 ZNF514 ZNF516 ZNF528 ZNF575 ZNF611 ZNF641 ZNF66 ZNF664 ZNF675 ZNF677 ZNF680 ZNF696 ZNF704 ZNF737 ZNF778 ZNF860 ZNF880 ZNF91 ZP3 ZSCAN29 ZSWIM7
Column: mmc9.xlsx-ST10-Unnamed_1

Paper: PMC11602576 (part 1 of 2)
